Source: Rummagene, which extracts columns of genes from supplementary tables. Genes are given as human symbols even where the study used another organism, and not in the table's order.

Genes (403): ACHE, ACP1, ACTB, ACTG1, ACTN2, ADAM12, ADAM17, ADD1, AGTR1, ANAPC5, ANK1, ANXA2, AP2B1, APAF1, APC, APP, ARHGDIA, ARHGEF4, ARPC1B, ARRB2, ASB1, ATP4B, ATP5MG, ATP6V0C, ATR, ATRX, AXIN1, BABAM2, BAG2, BECN1, BEX3, BICD2, BMPR1B, BNIP2, BNIP3L, BOP1, BRCA2, BRD1, BRD8, BTF3, BTG1, BTG2, C1QBP, CAPN2, CASP5, CAST, CAT, CBFA2T2, CBX1, CCN2, CCND2, CCNG2, CD2BP2, CD44, CDC25B, CDC27, CDKN2A, CEBPA, CHAF1A, CHN1, CHRNA1, CHRNE, CHUK, CIRBP, CLASP2, CLDN1, CLDN4, CNOT4, CNOT8, CNOT9, CNR1, COL11A1, COL13A1, COL5A1, COL5A3, CRADD, CSNK1D, CSNK2B, CTBP2, CTCF, CTNNA1, CTPS1, CUL4B, CXCL1, CYCS, DACT1, DAG1, DAPK1, DCTN2, DDB2, DDR1, DDX17, DDX56, DFFA, DHX15, DICER1, DISC1, DPYSL4, DSTN, DYRK1A, E2F4, EEF1A1, EFNB1, EIF5, ELAVL4, ELF1, ELOB, ENO2, EPB41L1, EPHB2, ERBIN, ERCC2, ETS1, EXO1, FBLN1, FBN1, FGF2, FGF5, FHL1, FIBP, FKBP1A, FNTA, FPR1, FTCD, FTSJ1, FZD10, GABARAPL1, GAP43, GCN1, GLI3, GLUD1, GNAO1, GNAS, GRIA2, GRIN1, GRSF1, GSN, HAT1, HDAC4, HMBS, HMG20B, HMGCR, HSPA1A, HSPA1B, HTR1E, IARS1, ICAM4, ID3, IDH3B, IDH3G, IFNAR2, IFNB1, IGF1R, IGFBP3, IKBKB, IL1R2, IL1RN, INA, INPP5D, INSIG1, IQGAP1, IRAK1, ITGAL, ITGAV, ITPKB, KIT, KLK3, KPNA1, KPNA2, KPNA3, KPNB1, LDHA, LEF1, LMO4, LPP, LRP1, LRP2, LRP6, LRP8, LSP1, LYPLA1, LZTR1, MAGED1, MAP2K1, MAP2K4, MAP3K14, MAP4, MAP4K3, MAPK1, MAPK10, MAPRE2, MAPRE3, MARCKS, MAX, MCL1, MDK, ME2, MET, METAP2, MLH1, MMP12, MMP13, MMP7, MTA2, MYB, MYL4, NASP, NCALD, NCOR2, NEBL, NEDD4L, NEDD8, NF1, NF2, NLK, NOVA1, NPTX2, NPTXR, NR2F2, NR4A2, NRXN1, NSG1, NUDC, NUFIP1, NUMB, NUP133, NUP205, NUP37, NUP62, OGT, OLFM1, PAFAH1B1, PAICS, PARD3, PARVA, PAX3, PCLAF, PDGFRA, PGRMC1, PHB1, PIAS1, PIDD1, PITPNB, PKD1, PLCB3, PMAIP1, PNN, PPM1A, PPP1CB, PPP2CB, PPP2R1B, PPP2R2A, PRKCSH, PRKD2, PRP4K, PRPF8, PRX, PSMC4, PSMC6, PSMD1, PSMD12, PSMD4, PSME3, PSMF1, PTP4A1, PTP4A2, PTPA, PTPN3, PTPN4, PTPRC, PTPRK, RAB11A, RABEP1, RABGAP1, RAD23A, RAE1, RAG1, RALA, RANBP9, RAP1B, RAP2A, RASSF1, RBBP4, RBX1, RCN2, RFXANK, RGS16, RGS19, RGS4, RGS5, RHOBTB1, RNF14, RNF4, RNF6, ROR1, RPL10, RPL12, RPL18A, RPL19, RPL22, RPL23, RPL34, RPLP0, RPLP1, RPS10, RPS18, RPS3, RRBP1, RYK, S100A1, S100A4, SAP18, SAP30, SARDH, SCN10A, SDC1, SEC61A1, SERP1, SERPINA5, SERPING1, SET, SETBP1, SF3A2, SF3B1, SH3BP5, SH3GL3, SH3GLB1, SIN3B, SIPA1L3, SMARCA4, SMARCC1, SMARCC2, SMARCD2, SNCA, SNRPD2, SNX4, SPARC, SPTBN1, SQSTM1, SRRM2, SSX2IP, STAB1, STUB1, STX12, STX1A, STX6, STX7, SUPT6H, SYNCRIP, SYT1, TAB2, TACC2, TAF10, TAF9, TAL1, TARBP2, TAX1BP1, TBC1D8, TF, TFIP11, TFRC, TGFB1, THAP1, THBD, THY1, TJP2, TLK1, TLK2, TMPO, TNFRSF10B, TNKS2, TRAF4, TRIO, TRO, TROAP, TRPS1, TUBG1, TXNIP, UBE2D2, UBE2N, UBE2V1, UCP2, VAMP2, VARS2, VASP, VAV3, VCAN, VCL, VDAC3, VDR, VIM, WBP11, WEE1, WSB1, XPNPEP1, XPO6, XRCC4, YAP1, YWHAB, YWHAE, YWHAH, YWHAQ, YWHAZ
Column: pone.0103047.s002.xlsx-Sheet1-ALL_NODES
Caption: **Table S1**  Topological properties of . The table contains all nodes, hubs and bottlenecks in along with their topological properties according to tYNA.(XLSX)  Click here for additional data file

Genes (60): ACTB, ACTG1, ACTN2, ADAM17, ANXA2, APP, ARRB2, AXIN1, BAG2, C1QBP, CDC25B, CHUK, CTNNA1, CYCS, DAPK1, DISC1, DSTN, EEF1A1, FTSJ1, GSN, HDAC4, HSPA1A, IARS1, IGF1R, IKBKB, IQGAP1, IRAK1, KPNB1, MAP2K4, MAP3K14, MAPK1, MARCKS, MCL1, PARD3, PHB1, PTPN3, RAD23A, RPS3, SET, SF3B1, SNCA, SPTBN1, SQSTM1, SRRM2, STUB1, STX1A, TAB2, TAF9, TFRC, TGFB1, TJP2, VASP, VCL, VIM, WEE1, YWHAB, YWHAE, YWHAH, YWHAQ, YWHAZ
Column: pone.0103047.s002.xlsx-Sheet1-HUBS
Caption: **Table S1**  Topological properties of . The table contains all nodes, hubs and bottlenecks in along with their topological properties according to tYNA.(XLSX)  Click here for additional data file

Genes (102): ACTB, ACTG1, ACTN2, ADD1, AGTR1, ANXA2, APC, APP, ARPC1B, ARRB2, BAG2, C1QBP, CCND2, CD2BP2, CDC25B, CDKN2A, CEBPA, CHUK, CTNNA1, CUL4B, DCTN2, DDB2, DDX17, DISC1, DSTN, DYRK1A, EEF1A1, EFNB1, EPHB2, FTSJ1, GSN, HDAC4, HSPA1A, HSPA1B, IARS1, IGF1R, IKBKB, IQGAP1, IRAK1, KPNA1, KPNB1, LEF1, LRP1, MAP2K1, MAP2K4, MAP3K14, MAPK1, MAPK10, MAPRE2, MAPRE3, MYB, MYL4, NCOR2, NF2, NLK, NUP62, OGT, PAFAH1B1, PHB1, PKD1, PNN, PRPF8, PSMC4, PSMD1, PSMD4, PSME3, RAD23A, RBX1, RPLP0, RPLP1, RPS3, SERPING1, SET, SF3A2, SF3B1, SMARCA4, SMARCC1, SMARCC2, SNCA, SPTBN1, SQSTM1, SRRM2, STUB1, STX1A, SYT1, TAB2, TFRC, TGFB1, THAP1, TJP2, UBE2N, UBE2V1, VAMP2, VASP, VCL, VDR, VIM, WBP11, YWHAB, YWHAE, YWHAH, YWHAZ
Column: pone.0103047.s005.xlsx-Sheet1-Unnamed_0
Caption: **Table S4**  Properties of nodes in core functional modules. The table contains nodes in the core functional modules detected in , and along with their degree, betweenness score and the number of their occurrences in 3- and 4-cliques.(XLSX)  Click here for additional data file

Genes (31): AMPH, AP2A2, AP2M1, APC, CALM3, CDC42, CDK5, CLTC, CSNK2A1, DNM1, EPS15, HSPA1A, IGF1R, INSR, IQGAP1, NFKBIA, PAK2, PARD3, PIK3R3, PRKCZ, PSMA1, PSMB2, PSMB7, SNCA, STAM, SYNJ1, TH, TSC2, VAV3, YWHAB, YWHAZ
Column: pone.0103047.s005.xlsx-Sheet1-Unnamed_6

Genes (11): CASK, DLG1, DUSP1, ERBIN, MAP3K2, MAPK1, MAPK8, MBP, PAK1, SNCG, YWHAG
Column: pone.0103047.s005.xlsx-Sheet1-Unnamed_12

Genes (73): ACTB, ACTG1, AGO1, AGO2, AKT2, AP1M1, BCOR, CASK, CBX3, CD2AP, CDC42, CPAP, DLG1, DNMT3A, DUSP1, EEF2, EEF2K, ERBIN, ETS1, EVL, FGD4, GAB1, GOPC, HDAC5, HGS, ITGB4, JDP2, KIF13A, KIF1B, KIF5B, L3MBTL1, MAP1B, MAP3K2, MAP3K20, MAPK1, MAPK8, MAPK9, MBP, MDM4, MEN1, NDE1, NPM1, PAK1, PDCD6IP, PFKM, PPP1R1B, PTEN, RALA, ROBO2, ROCK1, RPL22, RPL7A, RPLP1, RPS10, RPS13, RPS8, SEMA6A, SFRP2, SH2D3C, SIN3A, SMARCA2, SNCG, SP3, SRSF10, SYT4, TOMM22, TOMM7, VANGL2, VPS29, VPS35, YBX3, YWHAG, YY1
Column: pone.0103047.s004.xlsx-Sheet1-ALL_NODES
Caption: **S3**  Topological properties of . The table contains all nodes, hubs and bottlenecks in along with their topological properties according to tYNA.(XLSX)  Click here for additional data file

Genes (12): ACTB, AKT2, CDC42, DUSP1, MAP1B, MAP3K2, MAPK1, MAPK8, MBP, NDE1, PAK1, YWHAG
Column: pone.0103047.s004.xlsx-Sheet1-HUBS
Caption: **S3**  Topological properties of . The table contains all nodes, hubs and bottlenecks in along with their topological properties according to tYNA.(XLSX)  Click here for additional data file

Genes (84): ACTB, ACTG1, ACTN2, ADD1, AGTR1, ANXA2, APC, APP, ARPC1B, ARRB2, BAG2, C1QBP, CCND2, CD2BP2, CDC25B, CDKN2A, CEBPA, CHUK, CTNNA1, CUL4B, DCTN2, DDB2, DDX17, DISC1, DSTN, DYRK1A, EEF1A1, EFNB1, EPHB2, FTSJ1, GSN, HDAC4, HSPA1A, HSPA1B, IARS1, IGF1R, IKBKB, IQGAP1, IRAK1, KPNA1, KPNB1, LEF1, LRP1, MAP2K1, MAP2K4, MAP3K14, MAPK1, MAPRE2, MYB, NCOR2, NF2, NUP62, OGT, PHB1, PKD1, PNN, PRPF8, PSMC4, PSMD1, PSMD4, RAD23A, RPLP0, RPS3, SET, SF3A2, SF3B1, SMARCA4, SMARCC1, SNCA, SPTBN1, SQSTM1, SRRM2, STUB1, STX1A, SYT1, TAB2, TFRC, TGFB1, TJP2, UBE2V1, VASP, VCL, VIM, YWHAE
Column: pone.0103047.s006.xlsx-Sheet1-Node_1
Caption: **Table S5**  Co-expression table for proteins interacting within the core functional module in . This table contains the interactions within the core functional module in the network , along with their Pearson correlation coefficients () in control (C) and disease (D) samples, net difference of in control and disease samples (C–D) and their percentage of maximum possible change from control to disease, expressed as [{(C–D)/max(C–D)} * 100]. Here, max (C–D) is 2 as lies within the closed interval [−1, 1].(XLSX)  Click here for additional data file

Genes (77): ACTB, ACTG1, ARRB2, CDKN2A, CHUK, CTNNA1, DDB2, DISC1, EPHB2, FTSJ1, GSN, HSPA1A, HSPA1B, IARS1, IKBKB, IQGAP1, IRAK1, KPNB1, LEF1, LRP1, MAP2K1, MAP2K4, MAP3K14, MAPK1, MAPK10, MAPRE2, MAPRE3, MYB, MYL4, NCOR2, NF2, NLK, NUP62, OGT, PAFAH1B1, PHB1, PKD1, PRPF8, PSMC4, PSMD1, PSMD4, PSME3, RAD23A, RBX1, RPLP0, RPLP1, RPS3, SERPING1, SET, SF3A2, SF3B1, SMARCA4, SMARCC1, SMARCC2, SNCA, SPTBN1, SQSTM1, SRRM2, STUB1, STX1A, SYT1, TAB2, TGFB1, THAP1, TJP2, UBE2N, UBE2V1, VAMP2, VASP, VCL, VDR, VIM, WBP11, YWHAB, YWHAE, YWHAH, YWHAZ
Column: pone.0103047.s006.xlsx-Sheet1-Node_2

Genes (8): CASK, DLG1, DUSP1, MAP3K2, MAPK1, MAPK8, MBP, PAK1
Column: pone.0103047.s008.xlsx-Sheet1-Node_1
Caption: **S7**  Co-expression table for proteins interacting within the core functional module in . This table contains the interactions within the core functional module in the network , along with their Pearson correlation coefficients () in control (C) and disease (D) samples, net difference of in control and disease samples (C–D) and their percentage of maximum possible change from control to disease, expressed as [{(C–D)/max(C–D)} * 100]. Here, max (C–D) is 2 as lies within the closed interval [−1, 1].(XLSX)  Click here for additional data file

Genes (8): DLG1, ERBIN, MAPK1, MAPK8, MBP, PAK1, SNCG, YWHAG
Column: pone.0103047.s008.xlsx-Sheet1-Node_2

Genes (120): ACLY, ACO2, ACP1, ACTG1, AGTR1, AMPH, AP2A2, AP2M1, AP3B2, APC, ARHGDIA, ATF4, ATP5F1A, ATP5F1B, ATP5F1C, ATR, CALM3, CAMK2B, CCNA1, CCND1, CCND3, CCNH, CDC27, CDC42, CDIPT, CDK5, CLTB, CLTC, CREBBP, CSNK2A1, CUL2, CYB5R1, CYC1, CYCS, DCTN2, DLAT, DLD, DNM1, DOCK1, ELOC, ENO2, EPS15, FH, FLT1, GLUD1, GNAO1, GOT2, GPI, GRIA1, HK1, HRAS, HSPA1A, IARS1, IDH2, IDH3B, IDH3G, IGF1R, INSR, IQGAP1, ITPR1, MAD2L1, MAGED1, MAP2K4, MAPK9, MAX, MCM4, MDH1, MDH2, NDUFA9, NDUFS1, NDUFV2, NEDD4L, NFKBIA, OAT, OCRL, PAK2, PAK3, PARD3, PDHB, PFKM, PFKP, PFN2, PGAM1, PGK1, PIK3R3, PPP1CC, PRKCZ, PRKDC, PSEN2, PSMA1, PSMB2, PSMB7, PSMC1, PSMD1, PSMD2, PSME3, PTEN, RAB11A, RET, RPS6KA3, SLC18A2, SLC6A3, SNCA, SPHK2, STAG1, STAG2, STAM, SYNJ1, TH, TPI1, TRPC1, TSC2, TUBA4A, TUBB, UCHL1, UQCRC2, VAV3, WASF2, YWHAB, YWHAZ
Column: pone.0103047.s003.xlsx-Sheet1-ALL_NODES
Caption: **S2**  Topological properties of . The table contains all nodes, hubs and bottlenecks in along with their topological properties according to tYNA.(XLSX)  Click here for additional data file

Genes (19): APC, ATP5F1A, CDC42, CLTB, CLTC, CSNK2A1, HSPA1A, IGF1R, IQGAP1, NFKBIA, OCRL, PARD3, PRKCZ, SNCA, TH, TSC2, TUBB, YWHAB, YWHAZ
Column: pone.0103047.s003.xlsx-Sheet1-HUBS
Caption: **S2**  Topological properties of . The table contains all nodes, hubs and bottlenecks in along with their topological properties according to tYNA.(XLSX)  Click here for additional data file

Genes (24): AMPH, AP2A2, AP2M1, APC, CALM3, CDC42, CDK5, CLTC, CSNK2A1, DNM1, EPS15, HSPA1A, IGF1R, INSR, IQGAP1, NFKBIA, PAK2, PARD3, PRKCZ, PSMA1, PSMB2, SNCA, TH, TSC2
Column: pone.0103047.s007.xlsx-Sheet1-Node_1
Caption: **S6**  Co-expression table for proteins interacting within the core functional module in . This table contains the interactions within the core functional module in the network , along with their Pearson correlation coefficients () in control (C) and disease (D) samples, net difference of in control and disease samples (C–D) and their percentage of maximum possible change from control to disease, expressed as [{(C–D)/max(C–D)} * 100]. Here, max (C–D) is 2 as lies within the closed interval [−1, 1].(XLSX)  Click here for additional data file

Genes (25): AP2A2, AP2M1, CDK5, CLTC, CSNK2A1, DNM1, EPS15, INSR, IQGAP1, NFKBIA, PAK2, PARD3, PIK3R3, PRKCZ, PSMA1, PSMB2, PSMB7, SNCA, STAM, SYNJ1, TH, TSC2, VAV3, YWHAB, YWHAZ
Column: pone.0103047.s007.xlsx-Sheet1-Node_2

Paper: PMC4149362
